Source: Rummagene, which extracts columns of genes from supplementary tables. Genes are given as human symbols even where the study used another organism, and not in the table's order.

Genes (12): ADGRF5 ADGRG7 DDX3Y EIF1AY GSTM1 KCND2 KDM5D LMO1 NLGN4Y RPS4Y1 USP9Y ZFY
Column: hmg-2024-oa-006_aliyeva_supplemental_tables_and_figures_ddae174.docx-2-Ensembl_ID; hmg-2024-oa-006_aliyeva_supplemental_tables_and_figures_ddae174.docx-2-Gene_Symbol

Genes (8): EXOSC10 LRRC15 PAX3 SLC29A3 STK33 TMEM116 ZNF573 ZNF880
Column: hmg-2024-oa-006_aliyeva_supplemental_tables_and_figures_ddae174.docx-4-Gene; hmg-2024-oa-006_aliyeva_supplemental_tables_and_figures_ddae174.docx-5-Gene

Paper: PMC11792238
